Paper: PMC4893790
Gene lists read by software from the paper's tables and supplementary files (Rummagene). Names were converted to human gene symbols, whatever the organism studied; row order is not kept.

Column: v1.xml-Table_2-Gene_names
Genes (23): ARL2, ATRX, CDC50A, CLDN3, CUL4A, ERG28, ERGIC3, GHRL, HNRNPK, HTATIP2, LXN, P4HB, RPS7, SETD7, SPARCL1, STX17, STXBP6, TMEM165, TSPAN8, TTC1, UBE2F, WDR20, WDR43
